Paper: PMC8263547
Gene lists read by software from the paper's tables and supplementary files (Rummagene). Names were converted to human gene symbols, whatever the organism studied; row order is not kept.

Column: 439_2021_2289_MOESM1_ESM.xlsx-TableS5_WGS_noncodingFIRE-Unnamed_6
Caption: Supplementary file1 (XLSX 151 kb)
Genes (14): THUMPD3, LRRC7, IL12RB2, CPNE9, TNKS, RABGEF1, ZNF727, CAMK1, SLC35D1, ANKRD13C, CLDN23, MTMR9, LRRC40, BRPF1
